Source: Rummagene, which extracts columns of genes from supplementary tables. Genes are given as human symbols even where the study used another organism, and not in the table's order.

Genes (5): JUN, IRF1, TFAP2A, ETS1, SMAD3
Column: 6605878a.nxml--Unnamed_1
Caption: array data, in expression of hTERT transcriptional regulators after WT1 transfection are summarised in **Table 1**  Fold induction in expression of hTERT transcriptional regulator genes in response to forced WT1 expression in TK-10 cells by microarray analysisGene nameCSF2ETS1IRF1JUNSMAD3NFX1TFAP2ATFAP2C

Paper: PMC2967054
